Source: Rummagene, which extracts columns of genes from supplementary tables. Genes are given as human symbols even where the study used another organism, and not in the table's order.

Genes (11): F10 F3 F5 F12 ATP5PF F11 F7 F2 MAMLD1 F9 F8
Column: v1.xml-Table_5-Item; v1.xml-Table_6-Unnamed_0

Paper: PMC2888897
